Source: Rummagene, which extracts columns of genes from supplementary tables. Genes are given as human symbols even where the study used another organism, and not in the table's order.

Genes (17): ADGRF5, ANGPTL2, AQP1, CA4, CD34, CLIP3, CX3CL1, FAIM2, FAM107A, GNAZ, LTBP2, MAP1A, MAPK11, NPR1, PCSK6, PRELP, SLC17A7
Column: NRR-20-2302.nxml-Additional_Table_1-Gene

Paper: PMC11759023
